Paper: PMC7608271
Gene lists read by software from the paper's tables and supplementary files (Rummagene). Names were converted to human gene symbols, whatever the organism studied; row order is not kept.

Column: 41431_2020_658_MOESM1_ESM.docx-1-Genes_conventionally_associated_with_RASopathies
Caption: to standard procedures. PCR was carried out following standard procedures using specific oligonucleotides (Table **S1**)  Supplementary Information
Genes (6): NRAS, HRAS, SPRED1, CBL, MAP2K1, BRAF

Column: 41431_2020_658_MOESM1_ESM.docx-1-Genes_conventionally_associated_with_RASopathies_1
Caption: to standard procedures. PCR was carried out following standard procedures using specific oligonucleotides (Table **S1**)  Supplementary Information
Genes (6): KRAS, PTPN11, RAF1, SOS1, SHOC2, NF1

Column: 41431_2020_658_MOESM1_ESM.docx-1-Genes_recently_associated_with_Noonan_Syndrome
Caption: to standard procedures. PCR was carried out following standard procedures using specific oligonucleotides (Table **S1**)  Supplementary Information
Genes (6): SOS2, LZTR1, RRAS, RASA2, RIT1, A2ML1

Column: 41431_2020_658_MOESM1_ESM.docx-1-Genes_belonging_to_the_RAS_MAPK_pathway
Caption: to standard procedures. PCR was carried out following standard procedures using specific oligonucleotides (Table **S1**)  Supplementary Information
Genes (7): MAPK3, MAPK1, RAC1, LRP1, GAB2, GRB2, RASA1

Column: 41431_2020_658_MOESM2_ESM.xlsx-8pz_annot-Unnamed_18
Caption: (61). Among the coding variants, 16 and 45 are missense and synonymous respectively (Table **S4**)  Table S4
Genes (28): SPRED1, HRAS, BRAF, LRP1, PTPN11, CBL, RASA1, RAF1, KRAS, A2ML1, MAP2K1, RRAS, MAPK3, SHOC2, SOS2, LZTR1, LRRC56, GRB2, RAC1, SOS1, MAP2K2, RASA2, MAPK1, NRAS, RIT1, AIFM3, NF1, GAB2
